Source: Rummagene, which extracts columns of genes from supplementary tables. Genes are given as human symbols even where the study used another organism, and not in the table's order.

Genes (5): M1AP, TDRD9, KASH5, TEX11, MSH4
Column: fendo-15-1349000.nxml-Table_3-Gene

Paper: PMC11058837
